Source: Rummagene, which extracts columns of genes from supplementary tables. Genes are given as human symbols even where the study used another organism, and not in the table's order.

Genes (37): CD40LG, CD200, DNPH1, FOXP3, TNFRSF4, GEM, ANXA1, ZFAND2A, GNG4, NMB, LAIR2, AQP3, TNFRSF18, RGCC, CXCL13, CTLA4, PDCD1, FLT3LG, TBC1D4, FOSB, IGFL2, TSHZ2, CCR7, ITM2A, CDKN1A, GPR183, IL2RA, MT1X, LTB, CORO1B, NR4A1, CD52, IL7R, NR3C1, S100A11, LMNA, LDHB
Column: 41467_2025_61448_MOESM1_ESM.pdf-15-gene

Genes (38): GNLY, CCL4L2, NKG7, ZNF331, ADGRG1, FOXP3, IKZF2, GZMK, IFNG, MT2A, CD8B, PELI1, SLC38A2, ZEB2, NR4A2, CX3CR1, CCL3, CCL3L1, HLA-DRA, FGFBP2, GZMH, CD8A, IL2RA, STAM, TNFRSF4, CCL5, DUSP2, HSPH1, HSPD1, FOSB, CCL4, GZMB, DNAJB6, TSPYL2, CHORDC1, TNFRSF18, DDX3X, MT1X
Column: 41467_2025_61448_MOESM1_ESM.pdf-16-TBC1D4

Genes (40): MX1, KLRB1, IFIT1, TMIGD2, HOPX, PDCD1, IFIT3, IFI6, LTK, CD8A, HLA-DRB1, HLA-DRA, ISG15, CCL4L2, KLRC2, GZMA, CEBPD, OAS1, RGS1, IFI44L, XCL2, RSAD2, CRTAM, FABP5, IL23R, HLA-DPA1, NCR3, KLRD1, CD8B, KLRC3, CCR6, IL7R, SLC4A10, ZNF683, CTSW, CXCL13, XCL1, TNFRSF9, CD74, STAT1
Column: 41467_2025_61448_MOESM1_ESM.pdf-17-HLA-DRB1

Genes (30): GNLY, GZMH, IL2RB, MYOM2, SPINK2, CX3CR1, CD160, SH2D1B, SPON2, XCL1, PTGDS, FCGR3A, MKI67, FCER1G, STMN1, LST1, TYROBP, CCL3, KRT81, FGFBP2, KLRC2, KLRC1, TUBA1B, KIT, AREG, NKG7, XCL2, KRT86, PRF1, GZMB
Column: 41467_2025_61448_MOESM1_ESM.pdf-18-ISG20

Genes (42): IRF7, CLNK, DNASE1L3, TCF4, MARCKSL1, WDFY4, CCL19, CADM1, RRM2, UBE2C, HLA-DQB1, FCER1A, BIRC3, HLA-DPB1, HMGB2, LTB, PTGDS, GZMB, NIBAN3, CLEC9A, FSCN1, TUBB, CD1E, HMGN2, JCHAIN, HLA-DQA1, TYMS, IRF8, LILRA4, HLA-DQB2, IL3RA, CD1C, IDO1, SNX3, AREG, CCSER1, CPNE3, LAMP3, CLEC10A, CCR7, TCL1A, FCGR2B
Column: 41467_2025_61448_MOESM1_ESM.pdf-19-HIST1H4C

Genes (38): IFITM2, HMGB2, FCGR3B, MTSS1, MKI67, EREG, SERPINA1, CSF3R, VCAN, CCL22, HMGN2, SLC25A37, S100A8, CDKN1C, IFI27, TUBA1B, STMN1, KIF2A, H4C3, APOBEC3A, UBE2C, H2AZ1, CMTM2, SLC11A1, TYMS, LILRB2, IL1B, LST1, CSTA, S100A12, S100A6, G0S2, TCF7L2, WARS1, FCN1, S100A9, TNFRSF10C, TUBB
Column: 41467_2025_61448_MOESM1_ESM.pdf-20-TXN

Genes (43): IFIT2, CXCL10, CD9, GBP4, ISG15, MT1E, FABP5, CXCL11, YWHAH, GPNMB, CCL3L1, CXCL2, CCL3, GBP1, ZNF331, NR4A2, CD5L, SLC40A1, UBD, IL4I1, FTL, C1QA, GBP5, TREM2, APOC1, RNASE1, FCGR2B, PLXDC2, ACP5, MT1X, SPP1, CXCL3, CCL4L2, IER3, C1QC, CXCL9, CTSD, ATF3, C1QB, SELENOP, APOE, MT1G, CCL4
Column: 41467_2025_61448_MOESM1_ESM.pdf-21-APOC1

Genes (40): CD14, C1QB, CAPG, SLC40A1, C1QA, CD69, MEF2B, ACTG1, ACTB, TCL1A, IRAG2, NIBAN3, FCRL1, LMO2, CD5L, LTB, HLA-DRA, FOXP1, SELENOP, EEF1A1, IFNGR1, MARCO, BACH2, AFF3, MARCKSL1, HLA-DPB1, HLA-DPA1, APOE, C1QC, LCP1, CRIP1, TMSB4X, HLA-A, CD72, CD163, NPC2, FCER2, CD74, FOLR2, RGS13
Column: 41467_2025_61448_MOESM1_ESM.pdf-22-HLA-DRB5

Genes (39): STMN1, COL4A1, C7, FKBP11, TUBA1B, COL1A2, H4C3, SORBS2, H2AC13, KLF2, H2AZ1, NET1, LUM, SPP1, PDK4, COL3A1, CD74, COL1A1, XBP1, DERL3, MZB1, HMGB2, SSR4, GGT5, COL6A3, GAPDH, H1-4, TUBB, THY1, MYH11, PLN, RERGL, JCHAIN, VCAN, GADD45B, MT1M, HMGN2, MUSTN1, HLA-DRA
Column: 41467_2025_61448_MOESM1_ESM.pdf-23-UCP2

Genes (42): CRHBP, TXN, CLU, CLEC1B, SH3BGRL3, FTH1, CXCR4, IGFBP3, SELENOP, VWF, ESM1, FCN2, STC1, JAG1, SELE, DNASE1L3, FCN3, HLA-DPA1, CLEC4M, CST3, COX6B1, VCAM1, ARL15, IGFBP5, SAT1, PLPP1, CLEC4G, CTSL, ADIRF, OIT3, SERPINA3, HLA-DPB1, PDGFD, MS4A6A, ENPP2, CCND1, PEBP1, FTL, ACKR1, UQCR10, HLA-DRB1, C3
Column: 41467_2025_61448_MOESM1_ESM.pdf-24-ORM1

Genes (21): IGFBP2, NPW, SCD, S100A6, FLRT2, DEFB1, GPC3, HPD, FN1, HAMP, AFP, CLDN10, PLAT, PEG10, ADH4, KRT7, IGF2, A2M, GSTP1, FXYD2, MT1G
Column: 41467_2025_61448_MOESM1_ESM.pdf-25-SELP

Genes (39): ZBTB16, ABHD2, C1R, ITIH4, SERPING1, HSD17B6, CYP4F3, FGGY, C3, ABCB4, OCIAD2, PAPSS2, NAMPT, C1S, ZBTB20, ACSM2A, ABCC3, ABCA6, C1RL, PDE4DIP, CYP3A5, TP53INP1, MGST1, GHR, FGA, C6, C8A, ERRFI1, CYP2C8, SMIM14, CES1, CYP2A6, NR1I2, UGT2B15, ACSM5, FMO5, FN1, FKBP5, UGT3A1
Column: 41467_2025_61448_MOESM1_ESM.pdf-34-Target

Genes (41): SLCO2B1, CES2, FOLH1, APOC4, GLYATL1, NRBP2, HPX, EHHADH, GRHPR, PLG, PON1, PAH, ECHDC2, SERPINA10, CYP2B6, SLC22A1, CYP4F11, ST3GAL6, A2M, ABCB1, SERPINA3, MASP2, LGALS4, CYP2A7, XDH, CLU, RAMP1, CFI, CDHR5, AMOTL1, CD59, CYP7B1, PRKAG2, ARHGEF26, ACOT12, TMT1A, C9, SLC27A2, IGF1, CRY2, AFM
Column: 41467_2025_61448_MOESM1_ESM.pdf-35-CFHR4

Genes (41): UGT1A4, MYO1B, TTC36, ABAT, PPARA, SPSB1, SYBU, TAT, FZD4, DIO1, TDO2, SIGIRR, ACADL, KCNJ8, ACSL1, GPLD1, DHTKD1, FAXDC2, ACACB, UGT2B4, MAT1A, SLC46A3, OGDHL, CCDC57, MTSS1, CFHR3, MTHFD1, PHYHD1, SERPINC1, ALDH8A1, SELENOP, INHBC, ZFAND5, BCO2, MT1G, RIDA, IFITM3, CYP4A22, SLC25A47, RBP5, AGXT2
Column: 41467_2025_61448_MOESM1_ESM.pdf-36-UGT1A1

Genes (41): FMO3, SLC41A2, CAT, PRG4, SLC38A4, MYLK, KLF9, PFKFB1, ALDH3A2, SDSL, F9, PIPOX, ESR1, CST3, APOA5, CYP4V2, SLC39A14, NNMT, SLC47A1, TFR2, BCHE, CSAD, MYRIP, IGFBP4, AVPR1A, TCAF2, TTR, CYP4A11, PLEC, CPS1, CD14, BDH1, HAO1, GPT, CPN2, GBP7, PLIN5, ACSM2B, ABLIM3, SAA4, SYT7
Column: 41467_2025_61448_MOESM1_ESM.pdf-37-CLDN14

Genes (41): IGIP, GSTA1, UGT2B7, PGGHG, APOC1, GPC1, TIGD2, SYTL4, CBS, GFOD2, GFRA1, ACO1, B4GALT1, UGT2B10, CFB, MGLL, NNT, CFHR5, DPYS, ABRACL, RDH16, SLC25A45, SYNPO, MBL2, LPA, SLC22A10, SLC25A18, CIDEB, TTPA, LAMP2, HPD, ADH1C, GYS2, OSBPL11, SUSD3, SLC17A4, SLC16A2, F13B, HOMER2, PARP9, KDM8
Column: 41467_2025_61448_MOESM1_ESM.pdf-38-CLTCL1

Genes (41): OLFM2, ASPDH, ACBD4, UGT1A9, ITIH1, SERPINF1, MOGAT2, RNF19A, GNE, CEP70, GLRX, HAAO, SLC38A2, SLC10A1, HGD, KLF15, CYP8B1, HAO2, SULF2, COQ10A, PC, GNAO1, TMEM220, ZNF385B, AOX1, SDC1, ANO1, CTSO, BHMT2, AKR1D1, IGSF9, F11, TRIM44, TMT1B, GABARAPL1, ANGPTL3, FETUB, SLC27A5, MT1F, PON3, PLEKHF1
Column: 41467_2025_61448_MOESM1_ESM.pdf-39-CPT2

Genes (41): TMBIM6, PHYKPL, IYD, LRCOL1, SPRYD4, PCK2, CBR4, ALB, GCH1, CSRP2, EFR3A, PCK1, ART4, CAPN5, ZHX1, DEPDC7, CEACAM1, SPTBN2, IL32, HINT2, MYO7A, SHMT1, GLYAT, HRG, KIAA1671, MATN2, FTCDNL1, SRD5A1, ENPEP, ZG16, ACSF2, REPS2, CLDN1, CYP4F2, SELENBP1, CYP1A2, SLC13A5, TRIM55, LBP, ERICH5, HPR
Column: 41467_2025_61448_MOESM1_ESM.pdf-40-DTX3L

Genes (41): ADAMTSL3, ARSA, EXT1, DMGDH, ARHGEF12, UPB1, ACSM1, EXPH5, TM7SF3, SLC7A2, NPM2, AQP7, PNPLA7, TSLP, ALDOB, ALDH1L1, TM6SF2, SEC14L2, CLRN3, STBD1, SNAI2, GALNT18, GPX2, APOL1, NRCAM, TMPRSS6, ALDH2, PYGL, RCAN1, ZGPAT, KLKB1, SOD2, GPR155, C4B, AASS, ADAMTS16, SERPINF2, COL5A3, LYNX1, PGRMC1, FBP1
Column: 41467_2025_61448_MOESM1_ESM.pdf-41-TRPV1

Genes (41): FKBP2, ATF7, KYNU, ACAA2, COPZ2, SUN2, SERPINA4, UQCRQ, CEBPD, KTN1, AZGP1, ACYP2, RDH5, DHODH, AKR1C1, PALM3, RARRES2, FXYD5, MPDZ, OAT, SEC14L4, NCMAP, MLIP, CIMAP1B, CNDP1, SLC1A1, CPED1, ADHFE1, MYOM1, SHD, ITPR2, HGFAC, ACMSD, XAF1, THBS1, TRPV4, SPTSSA, IL6R, DHX58, PSD3, ANKH
Column: 41467_2025_61448_MOESM1_ESM.pdf-42-CALD1

Genes (41): PAK1, DHRS3, FXYD1, EBF4, H6PD, FGG, LONP2, IFITM2, RUNDC3B, DHRS1, SEC16B, SLCO1B1, SORL1, MAPRE3, AADAT, GLS2, TPD52L1, PCBD2, IRF6, CD82, APOC3, LRP1, ARRDC2, DBT, CCS, TMEM176B, CD151, MLXIPL, TMEM150C, CES3, SOX5, ABCC9, PAIP2B, SYPL2, CRYM, GSTZ1, LEPR, KCNB1, CTBS, ACADM, RNF152
Column: 41467_2025_61448_MOESM1_ESM.pdf-43-HEBP1

Genes (41): MASP1, SETD7, ACAT1, ECM2, THRSP, TAPBPL, STARD5, TYMP, IGSF23, ATF7IP2, F5, HSD17B13, IMMP2L, MOB3B, SPP2, FNDC5, SPAG1, B3GAT1, CADM1, TMEM170A, PROS1, SEZ6L2, TMED5, SERINC5, ACOX1, MLYCD, COL18A1, FAM229B, UNC5CL, STEAP3, SAMD4A, APOB, PDK4, BLOC1S1, SLC25A15, ASPA, HP, HOXA13, ADRA1A, IRX3, LTBR
Column: 41467_2025_61448_MOESM1_ESM.pdf-44-SLC29A4

Genes (41): OPLAH, HAMP, LIMS2, NAT2, TMEM45B, FRMPD1, SIAE, ARHGAP42, ERGIC1, TTC8, GCKR, DCPS, ASPH, ABCB11, F2RL1, FAM13A, SULT1A1, CMYA5, SMOC1, AGXT, WLS, TGFBR3, TTC39C, ETNPPL, PLA1A, PLAA, BHMT, PDIA5, LTBP3, DNAJC15, TSPO, CPOX, UROC1, GMPR, SGMS2, ENO3, TUSC1, APOF, CAMK1D, ABTB2, ABCG8
Column: 41467_2025_61448_MOESM1_ESM.pdf-45-SLC25A30

Genes (40): GADD45A, SCUBE1, ACSL5, SLC10A5, IL6ST, SLC67A1, MAP2, BACH2, TNFRSF25, ADH6, ACAD10, DIP2C, COL4A3, SRD5A2, AADAC, STAT2, HSD3B7, ORM2, GNPTG, PXMP2, CUX2, NFIA, ZMAT1, GPD1, CES5A, MT2A, GPT2, ROBO3, LRP6, HABP2, LCAT, OLFML1, ADGRG7, CEBPB, CXCL2, CPB2, FAM50B, FAM91A1, GPC3, APTX
Column: 41467_2025_61448_MOESM1_ESM.pdf-46-ABCD3

Genes (41): DCAF8, IDNK, AGL, CREB3L3, EMP2, PRKCE, PLIN1, MICAL3, ANXA2, LARP4, DAO, DNAH11, PIK3R1, CREBL2, ISYNA1, C4BPA, ATL3, B4GALNT2, ADH4, TRIM35, APOL6, STAG3, PGLYRP2, CHP1, REEP5, PEX11G, CPNE8, MAOA, APBB3, ABCA8, C8B, CLDN7, RANBP10, SLC28A1, ST6GAL1, SOX6, OTC, AKR7A3, SLC22A7, CYP2D6, KNDC1
Column: 41467_2025_61448_MOESM1_ESM.pdf-47-LMF1

Genes (41): TRAPPC9, PCCB, ZNG1E, UBB, CDC37L1, GOT2, PRSS3, BEX2, SALL1, GCNT2, NFIC, SP100, PEX5, ZNF680, TMEM82, NDUFAF6, ANXA10, PPFIBP2, AQP9, KLHL2, COL4A4, HTATIP2, COG3, GLDC, CAV2, HMGCS2, ISX, KBTBD12, CCDC107, TF, EDEM1, SLC19A3, TMEM134, SLC2A2, TST, EPHX1, CLDN11, MBD4, TCEAL8, TPCN1, VWA5A
Column: 41467_2025_61448_MOESM1_ESM.pdf-48-GCLM

Genes (41): SLC44A5, PLGLB2, CISH, ETFRF1, GLUL, TTLL7, MOCS2, MFSD2A, DERL1, STAT6, ACCS, NDUFB1, ZFTRAF1, NBPF12, ASB13, ORM1, MAGI2, CFAP68, PHF20L1, FBXO8, TLE2, SORBS2, EVA1A, PARP14, SLC1A2, ACSL6, COX16, LACTB2, EPHX2, RB1, SLC25A13, DGCR6L, MYO7B, SLC2A14, SREBF1, QDPR, GSTM4, PIGL, RNF32, NUDT12, TGFBI
Column: 41467_2025_61448_MOESM1_ESM.pdf-49-SAR1B

Genes (41): C19orf12, NKX2-5, CGNL1, CCDC170, ID1, CFHR1, NRG1, RUBCNL, USP2, ABCB8, GAA, TMOD1, ENHO, POLD4, F2, SARDH, SLC35D1, ACBD5, TNFRSF1A, MMACHC, TM4SF4, ANKS1B, POLR2L, ALDH1A2, TXNRD1, CPT1A, TMEM14A, ACAD11, PNPLA2, TNS2, PMM2, TMEM117, PCDHA13, TNRC6A, LY6E, TMEM214, SLC35C1, CTSS, FYRD1, CYBA, MAN2B2
Column: 41467_2025_61448_MOESM1_ESM.pdf-50-UGP2

Genes (41): PIK3C2G, LDHD, TOR1AIP2, SERPINA6, HRCT1, MSRB2, ADI1, MT1E, PKP2, APOA2, FJX1, LRRFIP2, NINJ2, FGB, IL7, GSTM1, CDHR2, FXN, NMT2, CP, CFH, CHST9, NUCB1, GSAP, THRB, PXDC1, AMACR, SLC39A8, FBXO2, RORA, EIF5A2, DAPK1, SLC8B1, PDIA4, ATP6V0E2, ABCC6, CYP2C18, PLCXD2, RRP8, ACAD8, MAP7
Column: 41467_2025_61448_MOESM1_ESM.pdf-51-NFIB

Genes (41): RNF141, ENTPD5, IVD, RCN1, ETNK2, ADRA1B, WWP1, ACP2, GGCX, CD40, CLCN7, S100A10, CD1D, SYT12, HSD11B1, MTHFS, SAMD5, ADGRA3, RHOB, CDK2AP2, SEL1L, ARSD, MANF, FUOM, GPHN, CCT8, VTN, ZNF99, ZKSCAN1, SHANK2, FADS6, NSUN6, SCP2, CHORDC1, RHOBTB3, BAALC, DCXR, GAPDH, SPATA20, SPON2, ACAA1
Column: 41467_2025_61448_MOESM1_ESM.pdf-52-TVP23B

Genes (41): ANKRD35, TOM1L1, CADM4, CALML4, TRUB1, LAMA3, PGAM2, HAL, FAIM, EGFR, CAMTA1, PZP, VPS28, PPP1R1A, KRT8, NCOA2, SUOX, SGK2, ALG9, APOL3, PLBD2, PTGR1, SAT2, ETFBKMT, NR1H4, SMAD1, PCTP, GLT1D1, PNPLA4, AHNAK, PDE11A, FYTTD1, PRCP, COX17, SULT1B1, ANKRD29, GLTPD2, FGD4, PSMB4, PF4V1, GCLC
Column: 41467_2025_61448_MOESM1_ESM.pdf-53-CNDP2

Genes (41): ZNHIT1, SLC25A6, PIK3AP1, VAT1L, LIN7C, AGRN, PINK1, PROZ, CFAP69, IFNGR1, SPRYD3, FRRS1, HSD17B4, PNPO, ITIH2, FNIP1, TOB2, LPIN2, SPR, SEC24B, ESPN, AMFR, CLIP1, DECR2, CLK1, SSX2IP, DTWD2, DDTL, IFI6, GPRC5C, USP32, BPIFB4, WNT11, TOM1L2, ALDH6A1, PCDHA12, HSD17B14, SLPI, DHRS13, SLC2A12, ELL2
Column: 41467_2025_61448_MOESM1_ESM.pdf-54-ZNF428

Genes (41): DENND2C, BST2, RTN2, CYP2C9, C11orf97, CLUH, BLVRB, F10, DOCK5, ADAMTSL2, PBLD, SNRPN, KCND3, SLC30A10, HSBP1L1, PLPP2, AZIN1, UQCR11, RBM34, ABTB1, TSPAN8, THNSL1, ABCG5, SSBP4, SHISA4, MCCC1, MCCC2, IL1RAP, ETFDH, CLDN12, SRSF6, LDLRAD3, SLCO1B3, FLVCR2, VTI1B, DNAJC22, ALDH4A1, CMBL, CEP104, HYAL1, NT5DC3
Column: 41467_2025_61448_MOESM1_ESM.pdf-55-LMTK3

Genes (41): MPC1, GK, RGS12, CDO1, TNIP1, CYP3A4, SLC43A3, S100A13, TOB1, ADTRP, S100A11, ARRDC3, ALDH1A1, ACTR3C, ARPP21, ARF1, RAB17, MED9, WDR72, PID1, NUGGC, PRAP1, STIM1, ATG101, SUCLG2, RCL1, CCND3, METRN, DFFA, TCEA2, DCTN1, SLC33A2, ANO6, ADARB1, TRPT1, IFT43, RNASEH1, DHRS4, ATP2B4, SOD1, ZBTB25
Column: 41467_2025_61448_MOESM1_ESM.pdf-56-USP31

Genes (40): PTMS, CNOT12, DEFB1, NCOR1, GREM2, ARMC6, PROX1, TRPM8, LAMTOR2, FECH, HSD17B10, FMC1, LIMD1, RETSAT, ERLIN2, MKLN1, ALAD, ATP11C, ADIRF, ATOX1, UBXN10, FAM174A, FBXO3, FOXA2, GSDMD, HSD17B11, SLC23A2, TBX15, CCDC152, SLC25A51, TAPBP, RGS14, G6PC1, SLC22A25, MTHFD2L, TMEM63A, ZNF224, SH3D19, TTC17, MFN2
Column: 41467_2025_61448_MOESM1_ESM.pdf-57-CTSF

Genes (41): G0S2, C1orf122, NFX1, GCGR, C11orf71, SSR2, TMEM154, TSKU, FBXL8, HYOU1, C4A, MIA3, OAF, STOM, SDHA, MBNL2, SLC25A20, MYG1, NHSL1, LSM10, CTSZ, SNX1, PLEKHG3, DSEL, MFAP3L, CYB5A, ABCA5, SULT1A2, COX6C, ETS2, HOXA10, RAPGEF4, COX14, MTTP, MT1A, PIK3CB, ZNF83, AAMDC, GJB2, C1orf21, FDX1
Column: 41467_2025_61448_MOESM1_ESM.pdf-58-SLC26A3

Genes (40): MSN, TGFBR2, NHLRC3, FCN3, UBR5, ERMAP, WDR81, TUBE1, MSRA, DHRS9, FAM149A, KCTD21, COMT, PIGV, DEXI, U2AF1L4, RNF217, AKR1C2, RBBP9, LYST, ZFHX4, FAM110C, CFAP53, SLC9A7, ACY3, NAGPA, DEAF1, SLC39A9, PUS10, SERF2, TAOK3, ALKBH5, AGT, RTP3, FBXW11, MAN1C1, RUFY3, GPR146, POR, LARP4B
Column: 41467_2025_61448_MOESM1_ESM.pdf-59-KLRD1

Genes (41): THOP1, SEC62, MARCHF2, TLCD2, LRRC31, TRIM66, GPBP1L1, KLC4, CCDC28A, BET1L, TTC7B, PHLDB2, C4BPB, N4BP2L1, MYO1C, STAT3, TSPAN4, NQO2, PFKFB3, ALDH7A1, CSRNP3, NEBL, PARP10, TRIM2, PLA2G2A, ECHDC1, GRB14, CTNS, SAXO4, SMIM19, VAMP5, RABAC1, CYP2J2, ACADVL, S100A16, ITGA5, RTP4, INSR, PATJ, CHAD, LY96
Column: 41467_2025_61448_MOESM1_ESM.pdf-60-UBXN2B

Genes (41): UGT1A8, PPARGC1A, TSHZ2, PAN2, ZBTB17, ST3GAL4, MT1H, GOLIM4, CEP57, RILP, CPQ, CYP1A1, OR4F17, C8G, LGR4, HCFC2, SLC13A3, ATP13A3, AMT, CREB3, INPP5F, PEMT, ABCC2, NUDCD2, NPR2, PLIN2, SCAF11, FBLN1, RTN4, PABPC1L, APOH, KALRN, FUCA1, FHL1, LPP, RET, CHRNA4, PLGLB1, FCHSD2, PSMD12, AGMO
Column: 41467_2025_61448_MOESM1_ESM.pdf-61-NDUFC1

Genes (40): CREG1, C5, LYRM1, ERCC4, YTHDF3, AFF1, MIA2, PEX12, CYP2C19, PGM2, PPL, CDK14, LRTOMT, TSPAN6, SLC16A7, TRAM1, NDUFB2, IFI27, CNGA1, PLXNB2, CLIP4, UGDH, PIGZ, KLHDC10, NUAK2, UBE2G2, AP2A2, FGF13, TLR6, NCF2, PLPP3, CYP1B1, POU3F4, DMRTA1, GALNT2, MYL12A, LECT2, AGBL2, CHST15, TCTN1
Column: 41467_2025_61448_MOESM1_ESM.pdf-62-ZFP41

Genes (41): BMP1, DNAH6, PCYT1A, IQCJ-SCHIP1, CFHR2, HMGCL, CRK, NUPR1, SLC52A2, PCYOX1, NAALADL2, CAV1, SCARB2, HSD17B8, SLC4A1, F12, CNTLN, MSH4, PGM1, JAK1, PNCK, ALDH1B1, KLHDC9, RIPK4, KCNJ6, FMO4, JPH1, EEF1B2, ZYG11B, LRRC58, MTDH, BCDIN3D, PPP1R3B, ACKR3, GRIK5, LGALS1, ZNF593, SLC27A3, RAB20, DUSP14, UGT3A2
Column: 41467_2025_61448_MOESM1_ESM.pdf-63-FIS1

Genes (41): DUSP16, CYP51A1, NPL, LOC102724594, NTF3, RANBP17, SGPP1, NDUFAF1, SGK1, MRPL34, CYP11A1, GADD45B, TM4SF20, ADH1B, TEAD1, DUSP5, SDC2, GADD45G, USP43, EVPLL, SIK2, ASPG, SLC22A3, PIGS, NUDT2, ATRN, SLC16A11, PCGF6, ELAC2, ZFYVE21, CTTN, CAGE1, PHYHIP, ZSCAN31, STX16, AIFM1, LRRC40, FAM114A1, OCLN, POLR3H, CYP26A1
Column: 41467_2025_61448_MOESM1_ESM.pdf-64-HNF4A

Genes (41): PTPRU, ZNF441, KLF11, FNIP2, SLC46A1, PCCA, IFNAR1, COG7, RAB15, HSF4, DNAJB11, ALAS1, NFE2L1, SLC6A12, PHPT1, DTNA, STARD13, CARHSP1, TINAG, TUSC3, ECHDC3, DNAJC25, KCNC2, MRPS28, SQSTM1, GPX8, ABHD18, DCTN3, MAPK12, SDS, CLDN16, TMEM80, IRF7, PCBP2, ZNF277, EPS8L2, SLC1A4, NDUFAB1, PARP11, KMO, CLTB
Column: 41467_2025_61448_MOESM1_ESM.pdf-65-ILK

Genes (41): UGT2A1, HAGH, ASS1, MAGIX, ATP6V1A, SLC38A10, HOGA1, NAGLU, AQP8, UCN2, XAGE2, RNF7, LARP7, SLC51A, TP53I3, TTC19, CLIC1, ANTXR2, KRT18, EEF1D, CES4A, ZNF541, MMADHC, NIT2, KIAA1217, CRYZ, ADGRG4, SAA1, LEAP2, CLINT1, MORC1, WASL, MED22, CLSTN3, SUB1, SLC25A38, LPIN1, DHRS7B, PJA2, GGH, ATPAF2
Column: 41467_2025_61448_MOESM1_ESM.pdf-66-TMED7

Genes (13): TNK2, GSTK1, KIFC2, TXNDC17, ADAMTSL4, RNF207, CLK4, DNAH1, AKAP9, CISD3, LRP1B, USP12, GNS
Column: 41467_2025_61448_MOESM1_ESM.pdf-67-FGFR3

Genes (38): HSD17B4, ADH6, SLC16A2, C6, ARSD, DDI2, MAOA, SYTL4, CPED1, MYO1B, ATP11C, GNE, RAD54L2, RNF144B, ABCA6, ZBTB20, LARP4, SLC2A2, GLYAT, TTPA, SORD, ABCC9, C8A, MAOB, RAPGEF2, ZYG11B, PIK3R1, IRS1, ALDH1A2, DHTKD1, MYLK, EHHADH, SLC35D1, AQP9, BAAT, ABAT, AOX1, SELENOP
Column: 41467_2025_61448_MOESM1_ESM.pdf-68-Target

Genes (40): F9, HIBADH, OTC, AGMO, HIPK2, AGL, ABCB11, TBX3, CDC14B, PPARA, CCDC152, IL13RA1, SLC41A2, CYP3A4, ACOX1, H6PD, MPDZ, ABCB4, CYP7B1, NUGGC, RORA, ACSM5, SORL1, KLHDC10, ADH1B, CPEB3, ABCG8, HSDL2, COBLL1, MTHFD1, ECM2, HNF4A, VPS13D, ALAD, NNT, TRIM2, LONP2, KLF9, PLG, PCYOX1
Column: 41467_2025_61448_MOESM1_ESM.pdf-69-GFRA1

Genes (40): GPHN, HSD17B6, ADRB2, CDO1, GATM, SLC31A1, ALAS1, CFHR4, BTD, ZHX3, GHR, DEPDC7, CPB2, FGD4, UGT2B7, PDK4, ETFDH, DMGDH, SRD5A1, MAT1A, SETD7, TMT1A, DBT, ALDH6A1, TMEM192, MYRIP, SLC4A4, FZD4, BBOF1, PNPO, TBC1D8B, GYS2, LRP1, HAO1, APOOL, GLYATL1, SLC25A30, TMEM47, RGN, MTTP
Column: 41467_2025_61448_MOESM1_ESM.pdf-70-SOWAHB

Genes (40): GFOD1, C8B, APOF, TIGD2, MMAA, AADAC, CYP2C8, TIMM8A, ADH1C, ZKSCAN1, ADRA1B, PHF8, ST3GAL1, TMEM150C, ANKS4B, HADH, CBR4, ZBTB16, F5, ERMAP, SERPINC1, DPP4, IGF1, PIGV, THRB, SMIM14, ADH4, RTP3, TGFBR3, HPX, TRIM35, PGRMC1, SFXN1, BCAS3, SORBS2, ACOX2, ACSM3, ACSL5, UGT2B10, THNSL1
Column: 41467_2025_61448_MOESM1_ESM.pdf-71-PSD3

Genes (40): ATP8B4, ALDH2, MBL2, CFHR3, AGXT2, FOLH1, C4BPA, TAT, SLC39A14, HAO2, ALDH8A1, PCK2, EPHX2, CYP2C9, DNAJC25, SLC22A25, MTMR4, NUDT7, LONRF3, LPA, DPYS, LIPG, SARDH, SLC46A3, CYP4F11, SLC17A2, APBB2, F11, STBD1, RNF128, ABCC6, SERPINA10, CFHR5, C1RL, GPRASP2, PRRG1, SLC23A2, CGNL1, FAM47E-STBD1, PBLD
Column: 41467_2025_61448_MOESM1_ESM.pdf-72-CTSO

Genes (40): MASP1, APOL6, LEAP2, SLC39A8, SLC27A2, LRRC3, SLC6A12, ACSL1, ACADSB, SLC38A4, PPL, CPS1, ZFP1, ARHGAP32, RDH16, PANK1, N4BP2L1, ACOT12, C3, RNASE4, CLDN2, SLC25A42, CFHR2, CRYL1, TMEM186, ABCA8, AKR1D1, SHPK, TRANK1, GANC, ECHDC3, LNPEP, ACACB, SLC1A1, GJB1, TMEM176B, UBR4, C1S, UGT2B15, CFI
Column: 41467_2025_61448_MOESM1_ESM.pdf-73-TANGO6

Genes (17): SLC10A1, DIP2C, ADGRA3, CRAT, UGT3A1, CFB, FGA, PC, PIK3C2G, NOP9, PCSK6, FAXDC2, RNF125, MTSS1, RCAN1, UGP2, SLC47A1
Column: 41467_2025_61448_MOESM1_ESM.pdf-74-SIK2

Genes (5): CYP1B1, GAPDH, AR, CYP2C8, AFP
Column: 41467_2025_61448_MOESM1_ESM.pdf-83-Gene

Genes (9): ARID1A, CTNNB1, RB1, TSC2, PGAP2, BRD7, SLC10A1, AXIN1, TP53
Column: 41467_2025_61448_MOESM4_ESM.xlsx-Supplementary_Figure_1-Supplementary_Fig_1E; 41467_2025_61448_MOESM4_ESM.xlsx-Supplementary_Figure_2-Supplementary_Fig_2C

Genes (11): EGFR, TEK, FGFR4, PDGFRB, PDGFRA, FGFR3, FGFR2, FLT4, KDR, FLT1, FGFR1
Column: 41467_2025_61448_MOESM4_ESM.xlsx-Supplementary_Figure_8-Supplementary_Fig_8C

Paper: PMC12255818
